Gene lists read by software from the paper's tables and supplementary files (Rummagene). Names were converted to human gene symbols, whatever the organism studied; row order is not kept.

Genes (43): ACAA2 ACADM ACADVL ACO2 AGPAT3 ALDOC ATP5F1B CDK15 CES2 CLSTN3 COL8A1 COX5A CPN2 CPT1B CYSLTR2 EBF2 EFR3B FABP3 GK HADHA HADHB IRX1 KCNK3 LMO3 MAPK8IP2 MT-ATP6 MT-CO1 MT-CO2 MT-CO3 MT-CYB MT-ND1 MT-ND2 MT-ND4 MT-ND5 OGDH PPIP5K1 PYGM SLC25A20 SLC25A42 SORL1 SUCLA2 UCP1 UQCRC1
Column: 41467_2025_63880_MOESM1_ESM.pdf-0-Gene_symbol

Genes (47): ACADS ACOT2 ACSF2 ADRA2A AHCYL1 ALDH5A1 APOB ATP5F1A CMYA5 COX4I1 CYC1 CYFIP2 DKK2 DLD DPP10 EHHADH ETFDH GHITM GOT1 HOXB5 IDH3A L1CAM MT-ND3 MT-ND4L MT-ND6 NDUFB9 NDUFS2 NDUFS8 NDUFV1 NRXN1 OGDHL PANK1 PAX3 PDE4D PMVK POMGNT1 REEP6 RXRG SDHA SDHB SLC36A2 SULT4A1 TRAP1 UQCRC2 UQCRFS1 VWA8 ZNF117
Column: 41467_2025_63880_MOESM1_ESM.pdf-2-NDUFS1

Genes (44): ACAT1 AIFM1 AK1 AK2 ATPAF1 BDH1 BLTP2 CCDC80 CHCHD10 CLUH COX5B COX6A1 COX7A2 COXFA4 CYCS DLST F8 GALNT13 GPD2 HOXB7 HSPD1 IMMT MROH7 MRPL35 MT2A NDUFA8 PCCB PCDH7 PDE10A PDHA1 PGAM1 PGBD5 PLXNB1 PTPRQ RYR2 SDHD SERPINA5 SGPL1 SIKE1 SLC25A11 SLC25A18 SLC25A4 SLC25A5 TFRC
Column: 41467_2025_63880_MOESM1_ESM.pdf-4-AGT

Genes (46): ACOT11 ACSL5 AFF2 AMACR ATP5PO AUH CDH20 CKMT1B CKMT2 COL12A1 COL16A1 COQ9 CTSD DECR1 ECHS1 ENPP2 FAM162A FNDC4 GFM1 GRPEL1 HAVCR2 HOXA5 HSPA9 LETMD1 LRPPRC MIA3 MRPS25 NDUFA9 PKM PPARGC1B PPIF PRKACA PRKAR2B PXMP2 SDHC SGK2 SLC22A3 SLC4A4 SLCO1C1 STS TBATA TMX2 TWIST1 UQCC1 UQCR11 UQCRH
Column: 41467_2025_63880_MOESM1_ESM.pdf-5-NDUFA12

Genes (46): AKAP1 ATP5PB BAG1 BSG COX7B CS DNAJA3 DSE EMX1 ETFA GPM6B HOXB6 HYAL1 IDH3B IDH3G IRX5 LEPR LRRN4 LYPLA1 MACROD1 MCCC1 MDH2 MFN2 MIMS1 MRPS16 MTFP1 MTFR1 MTSS1 NDUFAB1 NDUFB2 NDUFS3 NDUFS6 NRIP1 OPLAH PCDHAC1 PDLIM5 PFKM PPTC7 PRELID3B SKAP2 SOX6 TGM2 TMT1A UQCRB XKR4 ZDHHC19
Column: 41467_2025_63880_MOESM1_ESM.pdf-7-MT-ATP8

Genes (44): ABCA2 ACAD10 ADGRA2 AK3 ANPEP AP5M1 ARNT2 ATP5MF BPHL CHCHD3 CISD1 CLYBL COX6C DNAJC11 ERV3-1 FAH FH HACL2 HOXA4 HSPE1 ISCA1 LONP1 MMUT MRPL34 MRPL46 MRPS7 MUC7 MUCL1 NDUFB8 NDUFS7 NNT OSGIN2 OTOF PKD1L2 QDPR SCGB1D2 SFXN4 SLC16A7 SLC25A3 SPON1 STXBP1 TBX5 TNN TUFM
Column: 41467_2025_63880_MOESM1_ESM.pdf-9-PDHX

Genes (45): ACAD9 ADCY3 ALAS1 ALPK2 ATP5F1C BTG3 CA12 CACNA2D1 CEP126 CFH CHCHD4 CHGB COX7C CYP26B1 DNAJC27 FAM151A FURIN GADD45A GLRX5 GPD1L HHIPL2 IRX3 ISOC1 LETM1 MAP3K1 MICOS10 MRC2 MYH10 NDUFA1 NDUFA10 NDUFA13 NDUFA2 NDUFB10 NDUFB3 PEBP4 PPP2R5A PRDM16 PTGFR QPCT SLC25A19 STARD7 TBC1D3 TPI1 UQCRQ ZG16B
Column: 41467_2025_63880_MOESM1_ESM.pdf-10-ECH1

Genes (47): ACAA1 ACOT13 ASPG ASPNAT ATP1B3 ATP5PF CATSPER2 CD83 CLIP4 COX17 COX8A CYP1A1 DHRS11 DIO2 EIF3K EYA1 FBXW5 GATB HGD HIGD1A HOXA3 IGSF10 L3MBTL4 ME3 MLEC MMP2 MROH2A MSI2 NDUFA3 NTRK2 OPA1 PALM PEPD PGM1 PITRM1 POLDIP2 POLN PRDX2 RBP4 SCOC SLC46A3 SUCLG1 TFPI2 TIMM23 VCAN VDAC1 VDAC3
Column: 41467_2025_63880_MOESM1_ESM.pdf-12-SLC13A2

Genes (41): AFG3L2 ATP2B2 BCKDHB CDC14B COQ2 COQ6 CRAT CYP1A2 DAP3 DDT DYNC2H1 FBLN2 HAND2 ICAM3 ID4 ISCU LDHD LTAP1 MCRIP2 MOB3B MOGAT2 MRPL12 MRPS18B MTCH1 MTFR1L MTRF1 NDRG2 NELL2 PCK2 PDE1A PHB2 PHPT1 PPARGC1A PPM1H PTGES2 RAB5IF RNF11 S100A6 TCIM TOB1 YBX1
Column: 41467_2025_63880_MOESM1_ESM.pdf-14-PI4KA

Genes (47): ARG2 ATP5MG ATP5MK AURKAIP1 BTBD1 CD248 CLPTM1 CNTN6 COBL COL11A1 COX6B1 DNAI3 ERBB4 ERCC1 ESRRA GFM2 HAGH HRCT1 IFI30 LMNA LYRM7 NDUFA6 NDUFB5 NDUFS4 NDUFV2 NNAT OLFML3 PCBD1 PDZRN3 PRDX6 PTCD3 RAMP1 RHOQ RNF14 RNF207 SCARB1 SMAD3 SORCS1 ST3GAL1 TACR1 TIMMDC1 TMEM164 TMEM38A TTL WNT5A WSB2 ZBTB47
Column: 41467_2025_63880_MOESM1_ESM.pdf-15-PMP22

Genes (44): ACAD8 AKAP12 ANKRD36B ANO3 AP1B1 C4B CBLN1 CIAPIN1 CIB4 COQ8A COX7A1 DMAC1 FBLN7 HLTF IRX2 ITGA11 ITGBL1 IVD KCNA4 LPGAT1 MARCHF5 MRPL13 MRPL4 MRS2 MTRES1 NBL1 NDRG1 NOVA1 PDE3B PDK1 PGK1 PLA1A PPARA PREPL PRG4 RTN3 SEPTIN6 SLIT3 STRAP TBX15 TIMM17A TIMM44 UQCR10 VAT1
Column: 41467_2025_63880_MOESM1_ESM.pdf-17-CALB2

Genes (47): ABCC6 ACADSB AHNAK2 BCKDHA BRINP3 CHPT1 CHST8 CYP2C18 DIRAS1 EVC2 FAHD1 FAM89A FANCE FLAD1 FN3K GAPDH H2AC25 HMGCL HMGCS2 IARS2 KGD4 LAMB1 MECR MRPL15 MRPS15 MTIF2 MTX2 NDUFB6 NME2 RETSAT RGS22 RGS6 RNF157 SLC25A23 SLC25A44 SNX3 TACO1 TBC1D4 TMBIM6 TMED8 TOMM22 TOMM40 TOMM40L TPGS2 TRMT9B VDAC2 ZNF831
Column: 41467_2025_63880_MOESM1_ESM.pdf-19-SELENBP1

Genes (45): ADPRH AFG1L ALDOA ANKRD9 AS3MT ATP5F1E ATP5MJ C1QBP CACHD1 CD44 CYP11A1 DCN DUSP10 FBH1 FMO1 GDF10 GNAS GNG11 GRB14 HCCS HOXA7 ITSN1 LRRC52 MEDAG MFGE8 MICU3 MIPEP MRPS22 MRPS30 PLEC PPA1 PYGB S100A10 SAA4 SCN7A SELENOI SIRT5 SMOC1 SP9 STOML2 TINAGL1 TMEM141 TMEM218 TXN2 ZBTB43
Column: 41467_2025_63880_MOESM1_ESM.pdf-20-C4A

Genes (44): ACOT1 ACY1 AR ARFGEF2 ATP5MC1 ATP5ME C1orf226 CDADC1 CENPT CRLS1 CXCL14 DCXR DHRS3 EARS2 ECI2 ENPEP GCSH GPT GSTK1 HIBCH KCNB1 LHX2 LOXL2 LPL MINDY2 MLX MRPL47 MTUS1 MYEOV NDUFAF4 NT5DC1 PAM PEG3 PHLDB1 PLEKHH2 SLC25A33 SLC7A8 SOD2 TENM1 TEX2 TIMP2 TMCO4 TMEM237 UBXN10
Column: 41467_2025_63880_MOESM1_ESM.pdf-22-JPH1

Genes (46): ADA ADAMTSL1 ADGRB3 ALDH1B1 APEH ATP5F1D ATP5PD ATP6V1D CCR7 CDH11 CDO1 COL1A2 CRIM1 CYP4A11 DNM1 ENO1 ENPP1 FAR2 FGD4 H1-0 HECTD1 HLA-DMA HOXC6 HOXD9 LASP1 LSM4 LURAP1 MPHOSPH8 MTCL1 NAP1L1 NDUFA5 NDUFB1 NGRN NRN1 PCP4L1 PLVAP PPM1B RET RHOBTB3 SCUBE2 SPARC TDRP THBS2 TMEM97 TRABD2A TUFT1
Column: 41467_2025_63880_MOESM1_ESM.pdf-24-MMP27

Genes (42): AHNAK C3orf52 CDK16 COQ3 COX10 CST3 DCLK1 DST ERCC8 FAM114A1 FHL1 GSPT1 GUF1 HOXA2 HOXB4 IFI27L1 LIMCH1 LMCD1 MGAT1 MRAP MRPL2 MTERF3 NDUFC2 NECAB3 NRCAM OTUD7B PCLO PDE12 PHB1 PRADC1 PRKG2 RNASE4 RNF112 RNF7 SELENOT SLC25A6 SLC31A2 SPATC1 TMOD1 UQCC3 USB1 USP18
Column: 41467_2025_63880_MOESM1_ESM.pdf-25-PRKACB

Genes (42): ADAM33 ADAMTSL3 AGMO AKR1C1 ANKRD36C BOLA3 CABLES1 CCDC170 CDIP1 CDKN2B COPS5 CUX1 DIS3L EMX2 EYA2 FLRT1 GLUD1 LAMB2 LARS2 LRRC4C MAP1A MAPDA MCCC2 MDH1 NFIX NFS1 NIPSNAP3A OLFML2B PCK1 PHYH PLIN5 PPM1K PRDX3 RAP1GDS1 SCO1 SLC39A8 SNRNP25 TMEM119 TMEM230 UST VTI1B ZBTB7C
Column: 41467_2025_63880_MOESM1_ESM.pdf-27-PDE4A

Genes (44): ABTB3 ADAMTSL4 AEBP1 ARID5B BMP4 C1R C1orf115 CCDC71L CHCHD2 COL6A1 CTSK ECM1 EEF2K EI24 FMOD GABARAPL2 HIPK2 HMGB3 HSD17B10 LARP4 LEP MFHAS1 MRPL19 MRPL36 MYOM1 NEGR1 OPA3 PARD3B PDHB PHKA1 POU2AF3 PRODH RECK SLC2A4 SLC46A1 SLC6A6 SNN SYNE3 TGFBR3 TNFAIP8 TSPAN18 TWIST2 WDPCP WLS
Column: 41467_2025_63880_MOESM1_ESM.pdf-29-MFAP4

Genes (45): ACOT6 C11orf87 C3orf18 CADM1 CCDC107 CLDN18 CORO2B DARS2 DRD1 DZIP1L EMC3 ERAP1 FUNDC2 GABARAPL1 GCDH HDAC9 HOXB8 ITIH5 LRP1B LY86 MARS2 MS4A2 MUC3A MYO10 NADK2 NARS1 NAXE NDUFB7 NIPSNAP2 PINK1 PLCB1 PLEKHG5 RAB6B RMDN3 RRN3 SCCPDH SLC18A2 SLC22A5 SLC66A2 ST7 SUCLG2 TARS2 TMEM234 TRIM69 XPO4
Column: 41467_2025_63880_MOESM1_ESM.pdf-30-TPSB2

Genes (42): ADCY7 ADIPOR1 CCDC88A CCT8 CDH19 CLEC3B CNN2 COA3 COPS8 FDX1 FZD7 GPNMB HACD3 HOXB3 HSDL2 KCTD1 KIT LAP3 LGR5 MBNL2 MRPL41 MRPS34 MT1E MYO1D NFIL3 NMUR1 NOMO2 NUPR1 PEAK1 REEP2 RELN SAMM50 SH3GL2 SH3PXD2A SHC3 SLC4A10 SLMAP SYT11 TP53INP2 TUBA4A UBE2M UBXN11
Column: 41467_2025_63880_MOESM1_ESM.pdf-32-SELENOH

Genes (41): ATP6V1H BMERB1 C22orf15 CEP164 COL28A1 COMTD1 DCD DDR2 EMILIN1 ENAH FASTKD4 FERMT1 FUT3 GIGYF1 IGF1 IL12RB2 IL16 KCNAB1 KCNT2 LAMTOR5 MPDU1 MRPS11 MRPS23 NAALADL2 NLGN1 NPY1R OXNAD1 PAICS PLIN3 PPP2CA PRDX5 SEMA3A SLC16A1 SLC35C1 SLITRK6 SNX6 SSR3 SYCP1 TCF7L1 TLN2 ZYG11B
Column: 41467_2025_63880_MOESM1_ESM.pdf-34-TSSC2

Genes (42): ABCB7 ACAD11 ACAP2 ADAMTS9 AJUBA ANKRD24 ATP5MC3 BMP3 CCND2 CELF4 CIAO2B CPT2 CSF2RA EIF4EBP2 FKBP1A FREM1 GADD45G HTD2 LOXL4 MRPL40 MRPS31 MRPS5 MYO18A NUDT8 NUP88 PARK7 PLA2G4A PRRX1 RFK RRAGD SEMA3E SEPTIN14 SPR SUPV3L1 TCAF1 TIMM50 TIMM8B TKT TNNT3 TNXB TRIP6 UROS
Column: 41467_2025_63880_MOESM1_ESM.pdf-35-PPL

Genes (40): AKR1B1 ALDH1L1 ARHGEF28 ARL4A BAHCC1 BNIP3L BST1 C6orf136 CPM CREB3L2 DGAT1 EVPL FAM204A FBLN5 GDE1 GFRA1 GPAA1 HLX INHBB MOCS2 MPP7 MRPL37 MSTO1 MT1X MTRR MUC6 MYZAP NEDD4L PABPC4 PCCA PODXL PPM1M RASSF6 RBMS3 RPLP0 RPS26 SLC25A39 SNTB2 SPPL2A ZBTB10
Column: 41467_2025_63880_MOESM1_ESM.pdf-37-CMBL

Genes (48): ANO6 ARHGEF35 ARPC1A BUD31 CAVIN2 CCDC8 CD276 CDC25B CDC37L1 CPNE2 DHRS1 DVL3 EBP ENTPD5 FILIP1 FSTL1 GON7 LHFPL2 MBD2 MITF MRPL3 MTHFS MUSK NDUFS5 NOMO3 NOTCH2 NR4A3 NT5DC2 OR7A5 ORMDL3 PCOLCE PDZD2 PI16 PLXNA4 PPP1R14B PPP1R3C RPGRIP1L SLC25A15 STOX1 THSD7B TM4SF18 TMEM38B TUB UBAC1 UBE3B VEGFD ZIC1 ZNF541
Column: 41467_2025_63880_MOESM1_ESM.pdf-39-MPC1

Genes (42): ADHFE1 C1QTNF7 CALB1 CAP2 CASQ2 CMC2 CYP17A1 CYP4X1 DDR1 DESI1 DSC2 ESR2 FLT1 GLS GNG2 HOXD8 HSD17B12 INF2 KCND3 LIAS MAGI1 MCC MRPL1 MYO5C NUMBL OSBPL11 PNKD RBPMS2 SCP2 SDS SLC25A34 SLC25A51 SLC35F2 SLC6A4 SNTB1 TACSTD2 TBX3 XPC YAP1 ZFAND6 ZFP36L2 ZNF804A
Column: 41467_2025_63880_MOESM1_ESM.pdf-40-OSBPL1A

Genes (46): ADAMTS10 ALDH1A1 ARHGAP21 ATG3 CIRBP CKB COPS9 DGLUCY DRAP1 DYNLT1 EEPD1 EFEMP1 EPHA3 ETFB GLI3 GRIK3 GUK1 HARS2 HR IL17RA ISM2 KATNAL2 LAPTM4A LRP1 MAP2K2 MLPH MRPL39 MRPL49 NAV2 NFYC NMNAT1 NTRK3 OCIAD1 PKIA RDH13 SDK2 SEMA3G SH3RF1 SLC26A7 SSB ST6GALNAC4 STAT6 TENT5A THBS3 TMED4 TMSB10
Column: 41467_2025_63880_MOESM1_ESM.pdf-42-FGFR2

Genes (41): ABCD3 CDON COASY COL6A3 DNAJB6 FABP4 FEZ2 GGT5 GPR155 GSDMB HORMAD2 IFRD1 IPO7 KRT5 LTO1 MAOA MKKS MLF2 MRPS33 MSRB3 NRP1 OXA1L PKD1L1 PKP2 PLEKHB2 PLXNC1 PNPT1 PPIA SERINC2 SFXN3 SLC4A3 SLC6A2 SOWAHA STRC SYNJ2 TET1 TMEM178A TMEM26 TNS1 TOMM6 UNC13B
Column: 41467_2025_63880_MOESM1_ESM.pdf-44-PDE3A

Genes (46): ACADL ACBD5 AGBL4 ANOS1 ARHGAP10 ASAH1 ATL1 C3 CDR2L ECI1 EHD4 EMC7 FABP5 GRID2 ID2 IGFBP6 ITPRIP MED9 MEF2A METTL25 MORF4L1 NFU1 NLGN4X NUDT15 NUDT22 OXCT1 PDSS2 PGAM2 PMPCA PMPCB PNMA3 RAB10 RBP1 RPP14 SDSL SLC2A12 SLC39A11 SLC41A1 SLIRP SPNS2 STN1 STRIT1 TASOR2 TRIL TSFM WDR12
Column: 41467_2025_63880_MOESM1_ESM.pdf-45-MTRNR2L12

Genes (42): AATF ADAMTS5 ADGRB2 ANKRD46 ASPA ATP10A C1S CAVIN3 CLDN11 COL1A1 COQ5 CPEB3 CYBRD1 EIF3L FAM168B FASTKD1 FECH GCM2 GGT7 GOLGA2 HIF1A HPGD LDAH MAB21L1 MICOS13 MPC2 MRM1 MSRA MSRB1 MTHFD1L NDUFC1 PCNX2 PDGFC RINL SF3B5 SIGLEC6 TENM3 TM9SF2 TMEM171 TNFAIP2 TRIP10 UGT1A6
Column: 41467_2025_63880_MOESM1_ESM.pdf-47-ARHGAP31

Genes (40): A4GALT ANGPTL7 BLID BLVRB CALU CUL4A DES EIF4ENIF1 EML1 EOGT FBP2 FTCDNL1 GDPD5 KCNQ4 LARGE1 LARS1 LATS2 LDHB MBP MET MRPS24 MUL1 NDUFB11 NXPH4 PDE7B PER2 PRELP PRKCE QSOX1 RARRES1 ROBO2 SERPINB8 SERPING1 SUN2 TIMM21 TMEM14C TRAPPC10 UBQLNL UNC5C USP2
Column: 41467_2025_63880_MOESM1_ESM.pdf-49-HECW2

Genes (38): ACTN1 ACVR1 ADAM19 ADGRL1 AGFG2 ARHGEF12 ATG4D CDK5RAP2 CEP295NL CIDEA CMAS CPA1 CYP2C19 CYP2R1 CYP2S1 CYP4V2 DCTN1 DMRT3 ENDOG ERMAP GLYCTK GUCY1A2 HABP4 HCN2 HEYL ITGB1BP1 LCAT MAPK10 MCTP1 MRPL16 NAPA NOS1AP PHKG1 PID1 RMND1 SHMT2 STARD9 ZFP3
Column: 41467_2025_63880_MOESM1_ESM.pdf-50-RASGRP3

Genes (45): ACKR1 ANXA11 ATXN1 BNIP3 BRI3BP CITED2 CNTN4 COA7 COL4A2 CSTA CTTN CUEDC2 FASTK FBLN1 HOXD3 JARID2 KCTD21 KIF21A LDLRAD2 LTB4R MME MTOR MUC12 MYL6B PDGFRA PIK3R1 PNPLA2 PRKCA PRSS12 RAB27B RETREG1 RLIG1 RPLP2 SLC40A1 SLITRK4 STAT5A TCP11L2 TDRD1 TDRD3 THNSL1 TIMP3 TLL1 TMEM43 TOM1 ZNF91
Column: 41467_2025_63880_MOESM1_ESM.pdf-52-PSMA7

Genes (46): AADAC ABHD4 ADAT1 AMOTL1 ANXA2 ANXA4 APRT BCL2L13 BRD3 CMTM4 DGAT2 ECSIT ERCC5 FAM184A FAM219B FANCI FNTB GULP1 HBEGF HDC HSF1 HSPA8 IGF2BP2 IL17RE IL6R IRAK4 LSAMP LYNX1 MRGPRX2 OAF PDE5A PDGFB PDP2 PGD PHLDA3 PNLIPRP3 PPP2R2D RCC1L RILP SERINC3 SLC29A4 SLC2A10 STARD4 TRIM29 TXNRD2 ZBED3
Column: 41467_2025_63880_MOESM1_ESM.pdf-54-FXYD6

Genes (42): ANKRD11 CAMKMT CCL19 CCNI DDAH2 DGKE DMPK DNAJB4 ELP5 EMP3 FRMD1 GALNT12 GCC1 GDF7 GOLM1 GRIN2C GRM8 LDLRAD3 MAP9 MAST3 MMGT1 MRPL58 MYOC NBPF9 NIPSNAP1 NR2F6 OPRL1 PCDHGC3 PCSK2 PRDM8 PRR16 RBM3 RWDD2B SNX7 ST6GALNAC1 THEM4 TMEM9B TNRC6C WARS1 YPEL5 ZNF385D ZNF644
Column: 41467_2025_63880_MOESM1_ESM.pdf-55-LINC00589

Genes (42): ANKH AP5B1 ATL2 BCAP31 C9orf153 CACNB4 CFD COL25A1 DDAH1 EEF1G GABRE GARIN5A HDDC2 HSPA12A IL4R KIF1C LAMA2 LNX2 LRRFIP2 MMP12 MRPL44 MRPL53 MRPS28 OMA1 PER3 PLEKHM1 PREX2 PRR15 REEP3 SACK1F SIAH2 SMPD1 SNX29 SPDYE6 SUPT7L TMEM63C TMEM98 TRIOBP TRMT10C TRPC3 TSHZ2 WDR36
Column: 41467_2025_63880_MOESM1_ESM.pdf-57-BMS1P10

Genes (40): ABCA5 ABHD2 ANAPC13 ANKRD36 CNKSR2 COL6A2 COPS3 COQ10B DAAM1 DHCR7 EDF1 EYA4 HADH HIBADH KIRREL1 L2HGDH LACTB2 LMO4 LRIG1 LRIG3 MAFK MAZ NMRK1 P2RY12 PAPOLA PENK PNMA6A RAD18 RESF1 SEPHS2 SLC6A14 SLC8A1 SPCS3 ST8SIA4 STK32A SYMPK TLR5 TMOD2 TSPYL2 VPS13D
Column: 41467_2025_63880_MOESM1_ESM.pdf-59-TIMM8A

Genes (43): ALDH6A1 C18orf32 CD58 CHP1 COQ7 CRHBP CRY2 CTIF CYP4Z1 DHRS7B DSC1 ENG FBXW4 FZD8 GALE GRAP2 HSPG2 HTRA3 KAT2B KCNIP2 KIAA1191 MLYCD MTCH2 MTLN MTPN NFRKB NR3C1 NR6A1 OSCP1 OTUD5 PLP1 PNPLA4 QKI RASSF3 RORA RPP25L RTN4IP1 RUNX1T1 SH3KBP1 STX18 SUMO3 TCF15 USP16
Column: 41467_2025_63880_MOESM1_ESM.pdf-60-SKP2

Genes (43): ABCA6 ADGRE5 AGPAT4 AKAP13 ARHGEF39 ARHGEF6 CADM3 CCT7 COX18 CSN1S1 CSNK2A1 DHTKD1 DNAJC25 ENPP5 ESR1 EXPH5 FMNL1 GALR1 GIPC2 IGFBP3 MAPK13 MTARC2 MUC15 NPHP1 OLFM2 P2RY2 PGRMC1 PLXNB2 POMC PRG2 SEC31A SERF2 SERP1 SHE SLC27A6 SMARCA2 SPAG17 TIMD4 TMEM140 TPP1 TRUB2 TTPAL VEGFB
Column: 41467_2025_63880_MOESM1_ESM.pdf-62-MTCO3P38

Genes (45): AJM1 ALG6 APOOL ARNT COA6 DBN1 DGCR6L EEIG2 EIF4G2 FAM199X FAM76A FBXO17 GOLGA8A HAS2 KATNAL1 LHX8 LYSET MPP3 MRPL22 NDUFAF1 NFIA NHLRC3 PARD3 PARVA PARVB PITX2 PLEKHA4 PSTPIP2 QRSL1 RBM18 RGL3 RHOT1 RNGTT SEMA6B SLC16A11 SNAPC5 SUGP2 TECR TRAPPC13 TSSK4 UBA2 UBA52 YLPM1 ZKSCAN2 ZNF415
Column: 41467_2025_63880_MOESM1_ESM.pdf-64-YPEL2

Genes (41): ABR ADGRL3 CCL14 CD93 CIB1 CLIC5 CMIP COCH CTSG DBNL DCLK2 DVL1 FKBP3 FLRT2 GSN GSR HIGD1B HPSE2 HSD17B4 IFNGR2 IMPA2 IQSEC2 KRT7 LIN7C MAMDC4 MAPK3 MBNL3 METTL9 MRPS35 MSRB2 NDUFAF2 PHF2 RAD51D RASL10B SAR1B SLC6A13 SMDT1 SVEP1 TBC1D14 THBS1 TMEM9
Column: 41467_2025_63880_MOESM1_ESM.pdf-65-NT5M

Genes (43): ADCY6 ADSS1 ARAP3 ARFGAP1 ARMC6 AXL BDNF CCDC9 CRY1 CYB5R1 CYYR1 DTX4 EML5 FIBIN GCKR GSTM5 HSPH1 KIF1B KRT23 MEIS1 MRPL27 MRPL38 MXRA8 NAMPT NFYB PABIR1 PEX19 PGAP4 PTGER3 PTPN21 RAB3C RAI2 RGMA RNF152 RNLS SLC35G1 SPRY1 TMBIM1 TMED5 TMEM14B TRPT1 USP54 UTP15
Column: 41467_2025_63880_MOESM1_ESM.pdf-67-MIR181A1HG

Genes (38): ABCG2 ADAMTS4 ANAPC15 ANTXR1 AQP3 CCNH CDH5 CLPX COBLL1 DBX2 DHX40 ELF3 FNDC3B GPC5 HDAC3 IL17RD IL6ST JAZF1 LIMA1 LONP2 MLIP MRPL51 NSRP1 PDSS1 PLEKHG4 PLXNB3 SCARA5 SLC27A2 SLC9A1 SNX33 TIMCC TMED7 TMEM132C TMEM47 TPMT TRAF2 TRUB1 ULK4
Column: 41467_2025_63880_MOESM1_ESM.pdf-69-SEMA4A

Genes (41): ABCC5 ACR AMOTL2 BEX3 C1QTNF1 CCSER2 CFAP58 CKMT1A CNN3 COPS7A DCAF6 ECPAS ERLIN1 GLG1 GPC3 IFT81 KIF3C LUC7L MCAM NTRK1 OPCML PAM16 PEX3 PIP5K1B PITPNM1 RAB3A RBKS RELL1 REST RSPO4 RUNX1 SAP30BP SEPTIN8 SHROOM3 STK32B TBX2 TCP1 TRANK1 UBXN6 UQCC4 VGLL4
Column: 41467_2025_63880_MOESM1_ESM.pdf-70-MAN2A1

Genes (39): ABCE1 ARHGAP23 ARMC9 BAG4 CDSN CPQ CXCR5 EPHX2 ESRRG FIS1 GDAP1 GRB2 H6PD HEY1 HIGD2A IMP4 KCNS3 LUM MAP4 MMP15 MTSS2 NAALAD2 NRBP2 PMEPA1 PREB PRKAR1A PRR9 PRTG RB1 RBM24 SACM1L SH3GL1 SLFN5 SRPRB TCEA3 TLCD2 TMEM161A UBE3C URB1
Column: 41467_2025_63880_MOESM1_ESM.pdf-72-TRIM3

Genes (35): ARPC5L C2orf69 C8G CFAP20DC CNTN3 CYP27A1 DEFB132 ETFRF1 FAM120A FHIT GLIS2 GRIA3 HAVCR1 HDAC7 JDP2 KIAA1755 LTBP1 MAPK8IP3 MOCS1 MRE11 MRPL21 MRPS9 NADK NDUFV3 NOS2 PLA2G12A RGS3 SPIRE1 STAMBPL1 UBTD1 VCF1 WNT5B WTIP XXYLT1 ZNF609
Column: 41467_2025_63880_MOESM1_ESM.pdf-74-PRCP

Genes (39): ARPP19 BAP1 CFAP45 CLEC14A CTSC DDO DGKI ERLIN2 GET1-SH3BGR GOLGA7 GOT2 HAUS3 LDB1 MFAP2 MTTP MYADM NME9 NSMCE2 NUDT11 NYAP1 PDCD4 PIGS PLPBP RAB11FIP3 RBM38 RGCC SALL1 SHTN1 SIX2 SMIM13 SND1 ST3GAL6 TCOF1 TEAD1 TMEM135 TTC19 TTYH1 UBL7 ZNF432
Column: 41467_2025_63880_MOESM1_ESM.pdf-75-AC004925_1

Genes (42): ADAMTSL2 AP2M1 ARSD BEX4 C1orf198 CALHM5 CFB COL3A1 CTSA CYB5D1 DCAF11 DLAT ELF4 EMC8 FGFR1 GPC1 GPR68 GPRC5A HACD1 IDI1 LMAN2 LRBA MS4A7 NBPF10 POR PREX1 PTPN4 PXDNL RRM2B SEL1L2 SEMA3C SH3D19 SLC12A4 SLC22A15 SLC4A11 SNRPG SPICE1 TLN1 TPD52L1 VAPB WNT9A ZNF646
Column: 41467_2025_63880_MOESM1_ESM.pdf-77-MICU2

Genes (43): ABHD14B AGO1 ANK3 ARHGEF17 ARV1 BICC1 BTC C5orf15 CCT2 CISD3 CYP1B1 DEGS2 DMRT2 EBAG9 EIF5A FBXW7 FOXRED1 ISLR ITGA5 KIAA0753 MIEF1 MMP16 MXRA7 NDUFAF6 NFIC NXPH3 PANK4 PELI2 PPP1R21 PRELID1 PTPRD RAB38 SLC49A3 SPRY4 TBC1D7 TECTB TIPARP TRAPPC8 TRHDE UPF2 UQCC2 WSCD2 ZRANB1
Column: 41467_2025_63880_MOESM1_ESM.pdf-79-SURF1

Genes (43): ACTN4 ADGRL2 C20orf203 CCDC191 CKAP4 COQ10A CRTC3 DNAJA1 DPY19L2 EXOC2 FASTKD5 FKBP9 GABRA2 GREB1 GRIPAP1 HPS5 ITGA2B KLHDC7A KRT15 LRAT MCM6 MIGA2 NAGPA NUDT4 PARP1 PTP4A1 RAPGEF2 RNF182 SAT2 SLC33A2 SOD1 STAT1 STEAP2 STON1-GTF2A1L TASP1 TCF7L2 TMEM143 TMEM198 TMEM200B TMEM59 TPSAB1 UBASH3B ZNF652
Column: 41467_2025_63880_MOESM1_ESM.pdf-80-ZDHHC5

Genes (37): AHSA1 AIMP2 ATP13A3 BANF1 BCORL1 CDC50B CERS6 CFAP46 DNAJC6 DNASE1 EPHB3 EPRS1 GLDN HSD17B14 HTRA1 ID1 IL15RA LOC102723451 LYZ MALSU1 MRPL50 MYOF NXN PLK2 PRDM6 PRKAA2 PSMA2 SESN3 SLC1A1 SLC25A10 SPECC1 SPECC1L TGM1 TMEM70 TRMT13 UBE2W ZNF862
Column: 41467_2025_63880_MOESM1_ESM.pdf-82-SNHG12

Genes (39): AGO3 ANGPT4 ANKRD62 ANKS1B ATP6V1E1 AUP1 C12orf56 C1QTNF5 CDC42EP1 CHRNG CLMB COG4 CRK ENDOD1 FCGR2A FOXP4 FUT9 GTF3C6 GTPBP10 HSPB8 INPP5F IRF4 KLHDC9 MAL MATN4 MED25 MRRF NOTCH2NLA ROBO3 SGK3 SH3BP2 SIRT3 SNX27 SPINT2 SSH3 SUPT5H TARS1 TPPP3 ZSWIM9
Column: 41467_2025_63880_MOESM1_ESM.pdf-84-MTCYBP43

Genes (39): ALPK3 APCDD1 BCL9L CAPN1 CAPZB CCDC12 CCDC92 CCNG2 CHTF8 CIAO1 DHRS7 EEA1 ERBB2 F5 FIRRM FMO2 FSD1L GRHPR HSD17B6 HSPB1 LYPLAL1 MAEA MRPS10 MRPS27 MTA2 NCBP2AS2 NKD1 PAPSS1 PRORP PRR5 RCSD1 RPL19 TCAIM TNRC18 VBP1 WDR27 YPEL4 ZDHHC3 ZNF500
Column: 41467_2025_63880_MOESM1_ESM.pdf-85-AL079343_1

Genes (41): ACKR4 ACTBL2 ACVR1C ADRB3 AKAP19 ARSF CAPNS2 CARMIL1 CAVIN1 CNTROB DAB2 DLGAP2 DOCK5 FZD5 GPR135 GSS ITGAV KRTAP5-7 LAMP3 LY6K MINDY1 MNT MRPL28 NETO2 NRXN3 PDK2 PHKB POLR3B PRSS35 PSMB3 PTCH2 RHOU RPL21 SHCBP1 SLC25A38 SOX9 SPIN3 TMLHE TTC39C VILL ZNF395
Column: 41467_2025_63880_MOESM1_ESM.pdf-87-MAGEF1

Genes (27): AMOT ANGPTL5 BCKDK C1QTNF9 C1orf122 CCT3 DNMBP DPYD DTX1 ELOB GGH GLB1L2 KLHL29 KLKB1 MAPKAPK2 MORF4L2 NCAPG2 PAX8 PCDH19 PLCD4 PPP1R18 PTP4A3 SCML2 SPATA12 SSH2 WDR73 ZDHHC9
Column: 41467_2025_63880_MOESM1_ESM.pdf-89-HOXD1

Genes (45): ACAA2 ACOT2 ADIPOQ AKAP1 AP3B2 ASAH1 C19orf12 CA5B CD96 CKMT1A CKMT1B CPT1B CSAD CSF2RA DOCK11 EGFLAM ETFA FYB1 GK HADHB IFI6 IL1B LRBA MMP8 MOGAT1 MRAP OASL PALMD PDK4 PDZD2 PEMT PEX5L PKP2 PM20D1 PPP1R1A PRL SLC27A3 SORL1 SRCIN1 TIMP4 TRPM8 TSHR UBASH3B UCP1 ZNF813
Column: 41467_2025_63880_MOESM1_ESM.pdf-90-Gene_symbol

Genes (48): ACAD8 ACADM ACOT1 ACSM3 AK4 APOL6 ARHGEF6 B3GNT5 CASZ1 CMYA5 DECR1 DHRS11 DTX4 EIF4EBP2 FAR2 FHL1 GAS2L2 GPT2 HACL2 HADH HADHA ITIH5 JUP KANK1 KCNB1 KLHDC7A KLHL25 KRT79 LPL LRIG1 LRRC8C MLYCD MMD NAV1 NSDHL PDE1B PECR PEX11A PGM1 PGRMC1 PTPN22 RET RETSAT RPP25 SLC25A20 TMED5 TNMD TRAF3IP2
Column: 41467_2025_63880_MOESM1_ESM.pdf-91-MGAT3

Genes (47): ACAA1 ALDH1B1 ALDH1L1 ALG9 AQP7 BPHL BSCL2 C9orf72 CD14 DHRS9 DIAPH2 DYNC2H1 EMP2 FAM47E-STBD1 FBXO8 FEN1 FLVCR2 FNDC4 GLDN GPAT3 GPR34 GPR85 HSDL2 KCNIP2 KLHL31 LACTB2 ME3 NANOS1 OAS1 PEX19 PIK3CA RASD1 REEP6 RXRG SCN4A SHISA9 SLC19A3 SLC22A3 SLC22A5 SLC24A3 SMYD4 SSTR3 STAR SYN2 TECR TGM2 TSKU
Column: 41467_2025_63880_MOESM1_ESM.pdf-92-SGK2

Genes (44): ABAT ACACB ACADVL ADGRF5 ALDH5A1 ANO6 ASS1 BANK1 BPNT2 C2CD2 CES1 CES2 COQ2 CPT2 DDN EPB41L4B ETFDH FAM47E FGR GAS2L3 GCH1 GPD1 GPRC5B H2AJ ITGA6 L2HGDH LETM1 NCALD OSBPL11 PECAM1 PFKFB3 PHLDA3 PLEKHA7 PLEKHG6 PLIN4 PRKCD SCAMP5 SIM1 SLC22A12 SLCO1C1 SNX10 ST3GAL4 STX11 TLE1
Column: 41467_2025_63880_MOESM1_ESM.pdf-93-NEUROG3

Genes (46): ACSL4 ARHGAP31 BCL2 BEST1 CABLES1 CDKL5 CHCHD10 CHI3L1 CIDEA CRLS1 CRYAB DARS2 DESI1 DMKN ECHS1 ECSCR FCHO1 FITM2 GARRE1 GBP2 GLP2R GNG2 GRAMD1B GRAP HSBP1L1 IRF8 MGST3 MROH6 MRPL46 NAPRT PCSK1 PDP2 PLA2G12A PLCG2 PPIF PPTC7 PTPN1 SLC19A1 SLC36A2 SOWAHC TMEM140 TPRG1 TRHDE TXLNG UBXN1 YARS2
Column: 41467_2025_63880_MOESM1_ESM.pdf-94-TNK2-AS1

Genes (46): ACOX1 ADAMTS4 AKR1B1 ANGPTL4 ANO5 APOC1 AQP3 ARHGAP32 ARL6IP1 AVPI1 BMPER CASP7 CD9 CEP120 CITED1 EMB FBXO32 GCOM1 HINT2 HSD17B4 ILRUN ISLR LRRC8B LRRN4CL MAOB MOCS1 NABP1 NOTO NR1H3 OCA2 PPIP5K1 PRSS50 RMND1 RNF125 SAMM50 SCCPDH SELENOP SELPLG SERPINB6 SLC25A33 SLC67A2 STON1 TMEM200B TPST2 TSPAN15 UHMK1
Column: 41467_2025_63880_MOESM1_ESM.pdf-95-EI24

Genes (45): ACER2 ACO1 AMIGO2 ATR AZGP1 BHLHE40 CCDC18 CFI CPA2 DLGAP2 FAM89A FLVCR1 GPR153 GSDMD HSPB8 IRS1 ITM2B KRT17 LBHD1 LRRC17 MIEF1 MRPS11 MRPS15 MSRB1 MTHFD1 NQO2 PDE3B PLA2R1 PRDX5 PRXL2A RBP4 RGL3 SELENBP1 SERPINA3 SERPINI1 SFRP2 SH3PXD2A SLCO2A1 SPTSSA THYN1 TLCD4 TMSB10 TUB ZFP36L2 ZNF704
Column: 41467_2025_63880_MOESM1_ESM.pdf-96-FGF1

Genes (46): ABCA6 ABCG1 ALS2CL ANKDD1B ANKRD33B BHLHE41 CAPN11 CKMT2 CMTM7 CREG1 CSNK1G3 CSTA CTIF DUSP14 DZANK1 FAM241A FBLN2 FCN1 GFPT1 GPC3 HEBP2 HEPACAM KIAA1671 KLF11 LMNTD1 MAST4 MDH1 P2RY12 PEX3 QKI SLC25A1 SLC7A6 SOX4 STBD1 STC2 SURF4 TF TRABD2A TSPAN13 UBXN11 WLS ZBED3 ZNF77 ZNHIT1 ZSCAN31 ZYG11B
Column: 41467_2025_63880_MOESM1_ESM.pdf-97-RGMB

Paper: PMC12494973 (part 1 of 3)
